Paper: PMC6141466 (part 3 of 3)
Source: Rummagene, which extracts columns of genes from supplementary tables. Genes are given as human symbols even where the study used another organism, and not in the table's order.

Column: 41467_2018_6162_MOESM7_ESM.xlsx-4_-_Sig_CNAs-Unnamed_30
Caption: Supplementary Data 4
Genes (21): SLC30A5 GTF2H2 CARTPT BDP1 MCCC2 CCNB1 SERF1B MARVELD2 SMN1 RAD17 SERF1A GTF2H2C KGD4 OCLN CDK7 TAF9 SMN2 NAIP GTF2H2C_2 CCDC125 CENPH

Column: 41467_2018_6162_MOESM9_ESM.xlsx-6_-_Pan-can_Gene_List-Gene_Name
Caption: Supplementary Data 6
Genes (112): BABAM2 KEAP1 DNAH12 NSD1 CDH1 FGFBP1 PIK3CA NFE2L2 GATA3 PTEN APOL2 MAP2K1 SETD2 NRAS TP53BP1 VHL SMC3 CASP8 ZNF180 EZH1 SF3B1 SMARCB1 MYD88 TP53 EP300 SPOP ARHGAP35 BCLAF1 FBXW7 STAG2 PDCD2L RAC1 KDM5C MBD1 B2M PIK3R1 U2AF1 SERPINB13 BRAF CTCF DNMT3A NF1 TIMM17A ODAM CDKN2A RB1 CNKSR1 INTS12 SMARCA4 SETDB1 IDH1 SEPTIN12 ERBB3 ASXL2 FGFR2 NOTCH1 BHMT2 CBFB RPL5 CTNNB1 ZNF483 MTOR RPS2 ATM OMA1 KMT2C FAT1 HLA-A HRAS MAP3K1 CHD8 EGFR ASXL1 KRAS APC STK11 ATP5F1B NPM1 CNBD1 FGFR3 TBL1XR1 PLCG2 GPS2 FLT3 ARID1A IRF6 KDM6A POLE BCOR ERBB2 CDKN1B PBRM1 CHD4 GNPTAB H4C5 DDX3X MAP2K4 RHOA ARID2 CEP76 RASA1 ACVR1B SMAD4 MGA AKT1 BAP1 RUNX1 RBM10 CIMIP2A HSP90AB1 CREBBP IDH2

Column: 41467_2018_6162_MOESM10_ESM.xlsx-7-_Can_WNT_Pathway_Genes-Gene_Name
Caption: Supplementary Data 7
Genes (200): PSMC3 SOX9 SMURF2 LEO1 KREMEN1 PSMA1 H2AB1 TLE4 PPP2R5B PSMA8 PSMB8 PSMD6 H2BC26 H2BC14 H2AC14 H3-3A H2BC12 CBY1 TNKS2 PSMD5 ASH2L H3C15 WNT8B PIP5K1B PSMD14 EP300 FRAT1 LRP5 PSMD7 CAV1 CDC73 RSPO1 CTBP1 RBBP5 H2AZ2 LGR4 PSMC5 PSME4 PSMB6 DVL2 AXIN1 PSMC4 PSMD8 TNKS SOST PSMC6 FZD6 CHD8 PSMC2 SOX17 LEF1 H2AZ1 PPP2CA TCF7 USP34 ZNRF3 H2BC17 UBB TERT FZD1 CSNK2A2 SOX7 SOX4 PSMD12 PPP2R5E H2AC6 H2BC5 PSMB7 PSMB10 CUL3 PPP2CB FZD4 PSMA2 TCF4 HECW1 CSNK1A1 RSPO2 H2AJ RBX1 PSME2 H3-4 WNT9A PSMB11 RPS27A LRP6 XIAP PSMD2 RNF146 UBA52 PSMA7 KAT5 PSMB5 WNT3A H2AX PSMD4 DKK1 UBC RUVBL1 PPP2R1A RNF43 PSMB9 RYK H2AC4 MEN1 WIF1 TLE3 TCF7L2 CSNK2A1 DKK2 AKT2 KREMEN2 CSNK2B PSMD10 PSMD3 WNT5A PSMC1 RSPO4 CXXC4 TLE1 USP8 MYC SFRP2 CSNK1E BCL9L PSMA4 H2BC9 LGR5 WNT1 DVL1 FZD5 RSPO3 TCF7L1 PSMA3 H4C1 SOX2 KMT2D CTNNB1 WNT3 CTNNBIP1 DACT1 PPP2R5C AKT1 PSMD9 PSMA5 FZD2 PSMA6 AMER1 PSMB1 FRAT2 TLE2 DKK4 WNT8A SOX13 H2AC18 BTRC H2BC1 PPP2R5D KLHL12 DVL3 H2BC15 SFRP1 GSK3B H3C1 H2BC21 H2BC12L PYGO1 PSMB3 PSMB4 H2AC20 APC PSMF1 XPO1 CSNK1G2 SOX3 PSME1 YWHAZ CREBBP SOX6 H2BC3 PSMD1 SRY PSME3 HDAC1 SMARCA4 CCDC88C TRRAP PPP2R1B WNT4 H2BC13 PPP2R5A H2BC11 LGR6 H2AC7 FZD8 PSMD11 PYGO2 AXIN2 PSMD13 BCL9 PSMB2

Column: 41467_2018_6162_MOESM14_ESM.xlsx-11_-_SMG_LoH_Calls-gene
Caption: Supplementary Data 11
Genes (42): OR5D16 OR10K2 TBX22 OR8H1 TCF7L2 CHD8 ADGB COL11A1 HECW1 WNT1 CSNK1A1 PRDM9 OR2T33 KMT2D BRINP3 RB1 ZFHX4 OR13G1 REG1B ADAD1 ST6GAL2 TLE3 OR4A15 PTEN ZNF804A YWHAZ SMARCA4 APC CDH10 PSMC5 TNN FAM135B TP53 PSMD6 RYR2 OR4C11 FRG2B ZNF675 TLE2 LSAMP TRIM51 H2BC21

Column: 41467_2018_6162_MOESM6_ESM.xlsx-3_-_SMGs-Gene
Caption: Supplementary Data 3
Genes (28): ST6GAL2 REG1B RYR2 OR2T33 PTEN LSAMP ZNF804A TNN OR8H1 FAM135B FRG2B ADGB BRINP3 OR4C11 TBX22 ZFHX4 TRIM51 CDH10 OR5D16 ZNF675 OR10K2 OR13G1 PRDM9 ADAD1 OR4A15 TP53 RB1 COL11A1
